Gene lists read by software from the paper's tables and supplementary files (Rummagene). Names were converted to human gene symbols, whatever the organism studied; row order is not kept.

Genes (6): NEDD8, ISG15, URM1, UBD, SUMO1, UFM1
Column: CAC2-45-1128.nxml-TABLE_1-Protein

Genes (6): UBA5, UBA7, UBA3, MOCS3, UBA2, UBA6
Column: CAC2-45-1128.nxml-TABLE_1-E1

Genes (12): SPOP, USP5, USP27X, USP44, USP11, TRIM21, UFL1, MARCHF5, FBXW7, VHL, STUB1, USP25
Column: CAC2-45-1128.nxml-TABLE_2-Regulator_s

Genes (11): USP22, OTUB2, UBR1, PAN2, TRIM44, RNF187, COP1, PSMD14, TRIM21, OTUB1, TRIM35
Column: CAC2-45-1128.nxml-TABLE_3-Ubiquitin_modifying_enzymes

Genes (7): VHL, USP21, USP28, USP8, MDM2, USP7, SKP2
Column: CAC2-45-1128.nxml-TABLE_4-Target

Paper: PMC12479132
